Paper: PMC12721125 (part 126 of 164)
Source: Rummagene, which extracts columns of genes from supplementary tables. Genes are given as human symbols even where the study used another organism, and not in the table's order.

Column: peerj-13-20467-s006.xlsx-c5_go_v2023_2_Hs_symbols-Unnamed_625
Genes (251): TCP1, OSM, TUBA4B, NOD2, WNT6, NOTCH2, GOLGA7, PRRX1, NCDN, RPE65, PTGER4, HBEGF, SLC1A2, LBP, PIK3CA, IFNL3, MPV17L, GREM1, IGSF11, MT3, TRIM9, HLA-DOA, UNC13A, SIRPA, PELI3, PLXNB1, KCNC2, NACC1, RIPK2, HIP1R, TNN, PLOD2, JAKMIP1, ICAM5, HTATIP2, GLRX3, LPAR1, SFRP1, RELA, TPST2, LCE6A, HLA-DPA1, GNAZ, PHC2, RCOR1, PDCD1LG2, ZNFX1, IGFBP3, TCF21, PRKCD, RAB3GAP1, FOXC2, ITGB1, SH3RF1, NUP35, SUCNR1, SHROOM4, PCDH11Y, HBA1, SMAD4, MVD, TRIML1, KCNC4, SH2D3C, STAT3, NCK1, KCTD8, SERPINB12, NEUROG1, SESN2, MMP26, MFHAS1, POU5F1, SPIDR, KRT26, PLAUR, RIPPLY1, TUSC3, MTRF1L, NHERF1, YTHDC1, PKD2, RACK1, MOB2, SPI1, GPER1, KAT2B, MSH2, MAGEA9B, HK1, NADK2, PABPC1, PAX6, SLC9A2, TBCD, TACR1, RHOQ, PRMT5, PIKFYVE, NOX1, TAF1, IHO1, PF4, IFI27, MESP2, NPSR1, ZNF827, ITGAD, NPAS1, TREM2, LARS1, PINX1, NEO1, POLE3, KLF4, HIGD1A, TIMP3, GLMN, RAB8B, METTL3, LRCH4, GMDS, GRIN1, HRG, USP25, GNAS, RHBDF2, MTIF2, RFPL2, HAPLN4, UST, PDLIM5, WNT1, WBP11, TTC36, LILRB2, SLC13A3, EPHX3, H2BC26, SLC5A9, SGK3, SCGN, TRIM24, RPS3, MOSPD1, ERCC2, IL20, RDH10, YEATS2, TNFSF15, MAFA, RABGGTB, KMT2E, LIG4, NEFH, NUDT7, SYAP1, WDR13, PRKCZ, NPHP3, PRR5, KLRG1, MX1, SEMA7A, PHB1, SALL2, VAV1, PGR, MRPS28, THBS1, GOLPH3, POLR2K, IFT80, PTPRQ, SNX1, PTPN22, RANGAP1, GTPBP4, PTPRN2, SLC8A1, NFIL3, PIAS2, NRBP2, PDGFA, ITPKB, OR10P1, PGM3, ZCCHC4, NFIB, SLPI, SLC25A12, SERPINA9, TRIM71, PRKACA, SAMD8, GATM, REN, HIPK2, PGLYRP1, KCNT2, SMARCC1, RPL14, FGFR4, MRS2, GPR108, RAB12, GPR143, GSTM2, NPR1, MALT1, PSKH1, TIAM1, TUBB4A, PCYT1A, KIFAP3, SMG5, REEP4, PIF1, GATA3, SPIRE2, STON2, MNS1, PRMT1, INO80E, NLGN3, TCF23, KITLG, SOX17, SPACA3, MAP1LC3B, HID1, SLC1A3, HGS, MAP3K14, LIPA, KRAS, MAP2K6, RNF34, GPR22, ITGB1BP1, NUDCD3, RAB10, PTN, SPATA31C1, HAVCR2, PSMA2, LTF, RPL26, PRSS12, NPC2, TBC1D8

Column: peerj-13-20467-s006.xlsx-c5_go_v2023_2_Hs_symbols-Unnamed_626
Genes (252): THRSP, PHC3, SLC9A3, ZNF830, SC5D, SPPL2C, RAP1GDS1, TNR, MMP28, SLC13A4, MSMO1, KRT27, PDCD4, NOX5, TULP1, KMT5A, MTRFR, MFNG, NFRKB, PABPN1L, RIPPLY2, GPR37, HK2, HSP90AA1, RPS14, HLA-DOB, SPPL3, GLRX5, IL12B, PROC, NAE1, MAP2K7, WNT7A, HCN1, SHB, MAP1LC3B2, YTHDF2, JAG1, RAB3IL1, PTX3, OR5AC2, NEFL, NEU3, LCE7A, RAB9A, RFPL3, PDGFB, LDB1, NPHP4, PTPRR, GMPR, TYMS, PSEN1, SMAD6, PRL, PKHD1, GRIK2, NCF4, NACC2, SMG6, HBA2, POU5F1B, NF1, METTL5, SLC25A13, PTPN11, RAD18, WNT4, CRIPTO, TBC1D9B, YTHDC2, GRIN2A, H2BC3, PGLYRP2, PCDH12, TNFSF18, TRIP6, GOLGA7B, PGRMC2, VDAC1, SIRT1, TUBA8, SLC6A1, ITGAE, SGK1, PKDCC, RAP1GAP, TRIP12, FOXE3, TRIM26, RORA, EPM2AIP1, SPATA31C2, PEPD, NIN, RALA, RELL2, LILRB2, RPS6KA6, MTIF3, NOTCH1, SGMS1, YY1, TAS1R1, NFKB1, IFIT1, GNAZ, HLA-A, STIM1, SMARCC2, NCK2, PHB2, KLRK1, MSX1, SOX18, MFGE8, MAFB, RND2, MYMX, MAGEB1, SFTPB, KIFBP, KLHDC10, PINX1, KCND1, TPTE2, RAB7A, RELA, GPLD1, TCF23, LRP8, NSF, NRDC, RPS27L, LIPC, TBX6, USP47, LCK, RPL15, SNX10, SLC23A1, MTA1, TMEM108, PSMA1, HIPK3, MOB3A, SLC22A12, USP9X, GPR15LG, GNB1, KAT5, WDR35, RHOT1, MOAP1, HINT1, FGR, SLAMF1, SLIT1, HIGD1B, STX1A, OAS1, PHF10, SMAD5, KCNC3, PLOD3, PRSS2, NPR2, PMAIP1, KIAA1614, IL23A, SPACA5, PGAM5, KLF2, PRR16, ZRANB3, PLCG1, IHH, KRT6A, LPIN1, HYAL2, IGBP1, RDH11, NUMA1, PRKACG, GPR155, NOX1, GMPS, SERPINB1, RAB11A, MAN1A1, GATA6, JPT1, LTK, GTPBP6, SALL3, PINK1, GOT1, SYNC, IFNL4, ZCCHC7, SPINK1, NPPB, IPO4, GBA1, LILRB4, HCK, GSTM4, PAX8, PSMA3, TUBA1A, OR5AL1, PRKCE, TRIML2, POLE4, TRMT10B, PITHD1, ITGB2, PTPRC, MVK, ITM2C, POLR2L, MRTFA, TIMP4, MRPS30, RICTOR, RET, MRE11, WBP2NL, NMUR2, TCTA, OSMR, NPAS2, SCN2B, PDPN, TBC1D7, SERPINB13, HLA-DRB1, RGS14, SH3BP1, NUDT8, PCYT1B, PTK2B, VAV3, IGSF21, OR10Q1, PIK3CA, ERCC3, HLA-DPB1, IER3IP1, KCNU1, MAP3K20, SUPT6H

Column: peerj-13-20467-s006.xlsx-c5_go_v2023_2_Hs_symbols-Unnamed_627
Genes (248): MYORG, TYW1, HLA-B, ITGB3, NPM1, LNPEP, UBA6, ERCC6, NAGS, RIGI, TRAF3IP3, SIT1, RALB, PTPRS, PNKP, GNE, SCRIB, FLCN, TBR1, LEFTY1, NCK1, MTOR, SERPINB10, GRINA, RAB9B, MORC2, SMARCD1, MRPS31, MAFF, TIMM10, OAS2, TENT5C, PCDH15, SHANK1, LYN, KCND2, NNT, NUS1, HIGD1C, GOLGA8A, OR5AN1, VCL, SLC6A11, NGFR, HIP1, KLF4, FOXL2, SNCA, LRRC14, PYCARD, PRKAG1, RHOT2, SMG7, OTULIN, RARA, SLAMF6, GOT2, OR5AK2, IRF1, SOX4, PF4, NOTCH2, ZBTB16, PSMD9, MSN, RERE, RPTOR, PSAP, PGF, POU5F2, SYNE1, NPR3, POLR3K, NISCH, NFYA, TRIP12, NOX4, MAPK8, LCP1, ZBTB1, HSP90AB1, METTL8, VCAM1, TSC1, LDB2, SLC9A4, PSMB4, ITPKA, MSX2, TSPAN14, RPL17, SFTPD, WDR62, SLC22A17, MFN2, LPIN2, SNX11, NEGR1, PRLR, MAGEB10, PSMA4, WNT5A, RAPGEF2, KLHL15, SLC25A14, SPACA5B, GNB1, PCYT2, RIPPLY3, TCF7L2, TRIM27, TMUB1, GPRASP3, WIPF1, TUBAL3, TEK, TCHP, IL1A, NPTX1, PI3, PLPP3, RET, GMPR2, HIPK4, PBX1, PKIA, IGF1, PDE4B, HBB, RGS14, USP51, PHF14, GPR17, RAB11FIP3, HMCN1, MRTFB, PTPRN, GUCY1B1, TIRAP, MAP1LC3C, SLC11A1, IFNG, STX1B, PDCD5, NUP62, NPC1, PAIP1, SCAP, PDXK, PSTK, SLIT2, NRDE2, MOB3B, ZCCHC8, PIP4K2A, RNF10, HLA-DPA1, KIF17, RFPL4A, NAGA, MTHFR, HCRT, JAK1, L1CAM, SCN1A, IGSF9, RDH12, IKZF3, KCNC4, TWF2, POLG, NANOG, HLA-A, SLC13A5, SPATA31D1, LILRB4, H2BC4, GNRH1, VNN1, RPS17, TNIK, KNL1, SPTA1, PDZD7, GRIN2B, PROM1, TOP2B, OR10R2, SHH, KLC3, MSRA, JTB, TCF25, SRC, PXDN, RACK1, RORC, STK4, KAT8, PTGIS, RAD51, SGMS2, WNT7B, PTPRJ, PHB1, HDAC1, GSTP1, PHEX, SALL4, GLS, PKIB, PLEC, SUSD4, RHOQ, SH3GL2, KRT28, YTHDF2, TRIP4, ICE1, MAN1A2, GBF1, NFATC4, MAP3K10, NCOA2, MMP3, SERPINB2, KCNV1, MYH3, GCDH, RAB3IP, RPS6, GPM6B, PIWIL1, ZRANB3, IL23R, SLC25A46, KRT1, NPPC, PIK3CG, LIMD1, NTSR1, TAS1R2, MFSD2B, HLA-DQA1, PRKCI, PGLYRP3, EPRS1, ITGAL

Column: peerj-13-20467-s006.xlsx-c5_go_v2023_2_Hs_symbols-Unnamed_628
Genes (253): KCND3, GNA11, NPRL3, PIAS3, GEM, KANK4, RAB23, NARS1, SMG8, TLK2, IFT122, JAK3, LDB1, RARA, GPR143, PTAFR, PXN, MAGEB16, SHPK, SCARB1, TBX6, TRAPPC3, FLNA, ICE2, GOLGA8B, POMT2, POLG2, NSFL1C, PLEKHA7, PSAPL1, PML, MIF, KLHL31, HDAC11, MAFG, SURF4, MMP8, KLHL40, IGSF9B, IL10, RNF112, RAB44, NPC2, PDYN, HK1, SLIT3, H2BC5, WDR90, STAP1, PLD3, RPL18, RFPL4AL1, NPY, GRN, IL1B, ERFE, LEFTY2, MAP3K11, MAPK8IP1, ZSCAN4, RAD23A, RRM1, NANOGP8, NPR1, RARB, NOL3, PRSS16, PDE5A, IRF2, MYH4, IGF1R, HSP90B1, SLC25A15, HBD, RALBP1, MRPS33, PDZD8, MFNG, SLC6A12, TRIM28, TGFB1, KLHL12, MT-ND4, RHOU, TSPAN15, PTPRT, NCK2, MYRF, MICA, TYW1B, RIBC2, VEGFA, GPR31, KDM1A, SNX3, VNN2, OPRD1, P2RX1, KRT3, NFIA, GPD1, MTAP, GPAM, SCT, PTTG1IP, RABL2A, GNRHR, GUCY2D, OC90, PRKDC, HIP1R, SOX8, TRPC4AP, RGS2, OAS3, TGFBR1, TNK2, LACRT, PHF14, FOXO1, RPS6KB1, SLC15A1, NPNT, SPACA9, SYNJ1, RGCC, WNT1, SKAP1, MAN1B1, NCOA5, RPE65, MPHOSPH8, OR5AP2, PIM1, NKD2, TEAD4, LRRC19, OR10S1, SERPINB11, MOB3C, GCH1, NANOS1, PIK3AP1, PCID2, GNB5, KCNV2, TEN1, PHB1, PNLIP, LPIN3, RAMAC, SNX13, MAP1S, IL27, IFT27, GRIN2C, LNX1, KIF18A, HLA-C, STRA6, ZC3HC1, RESF1, TSC2, SLC2A1, UBE2Q1, RPS19, NGF, ZMPSTE24, HLA-DQA2, NSF, TPBG, SARS1, PKMYT1, RITA1, SHLD1, NUPR1, NFYB, MAGEA2, IGF2, MSX1, SPTBN1, PTTG1, PAIP2, ITK, ERCC6L, HLA-DMA, PIP4K2B, MSGN1, RDH13, TXNRD2, NOTCH3, NHERF1, LITAF, PSMB5, ITGAM, L1CAM, YY1, HLA-DPB1, MTPN, ZBTB7A, SLC8A2, PGK1, KNSTRN, TELO2, SERPINB3, VNN1, SMARCD2, HNRNPU, PIWIL2, SMAD6, LDLRAD4, PHB2, POU6F1, SCNM1, PKIG, TAS1R3, RIOK3, PDE10A, LIMK1, TUBB, SHANK1, PDE4D, GNAS, MTOR, SLC9A5, PRKCZ, TSPAN17, GPR174, PSMA5, PROX1, SRD5A1, HIGD2A, HDAC2, SGSH, PYGB, KCND1, TNIK, XDH, SVEP1, PCDH17, HCST, SHANK2, VDAC1, TIMM9, WNT9B, GPRIN1, H6PD, NEK3, SPATA31D3, SLC24A1, ITSN2, SLAMF7, PTGS2

Column: peerj-13-20467-s006.xlsx-c5_go_v2023_2_Hs_symbols-Unnamed_629
Genes (252): IMMP2L, LDB2, SREBF1, GPR158, VEGFA, MAP2, TLR9, NLRP5, RAMACL, TENM1, SMG9, NOTCH4, PDE9A, RDH14, IGF1R, PLA2G1B, SKI, YES1, NHERF1, NR2E1, POU6F2, NSUN2, TICAM1, PDE1A, MSX2, PIP4K2C, PHIP, NCKAP1L, SLC9A6, TSPAN33, KIFAP3, MIF4GD, SCCPDH, PRKG1, RHBDD3, RAB29, IL2RA, P2RX7, MRPS34, GNAT2, TYW3, HLA-DQA1, RIPK1, PYCARD, HLA-DQB1, SLC25A16, HLA-DPA1, LEP, PSMA6, ZW10, POLH, IL11, MAGEA2B, KLKB1, HACD1, GCLC, RFPL4B, GEN1, TGFB1, PTK2, TSG101, SCTR, PELI1, IL1RAP, OBSCN, SYK, TRAK1, IFT20, KNTC1, FLRT2, PKN2, PNCK, SMARCD3, VGLL4, GPR18, JAG1, PICALM, OR10T2, WRAP73, MICB, ZDBF2, POP1, TCHP, MYH6, TTC3, SLAMF9, NCOA1, HDAC4, NIPBL, SLC71A1, GPC3, SH3GLB1, RAMP1, TGFB1I1, PTX3, NR0B1, SLC24A2, RAB5A, NTMT1, PRKD1, LPL, CNOT12, MTARC1, LECT2, KASH5, PECAM1, PIK3CD, RPS24, HBE1, RARG, NFYC, HK2, RNF41, PTCH1, PLEKHG5, NANOS2, NEO1, LAG3, MRE11, MAGEB17, PTPRU, SIK1, KLHL20, TUBB1, PHB2, GNG2, SOD2, NOS1, HOATZ, PITX3, WDTC1, PLD4, TKT, JAM2, RPL18A, SMAD7, HIGD2B, OR5AR1, MTPN, PSMD10, NGEF, SHANK3, LAMB1, PTGDR, GPR32, HDGF, RHOA, SLC32A1, VPS33B, POLG2, PYGL, RAD23B, MTRES1, STAT5B, IGFBP1, PSAP, NPPC, HDAC2, SMOC1, SNX15, SOX9, HSPA1A, MPP7, GPD1L, SERPINB12, LMBR1L, SPAG16, SLCO3A1, IRF3, TPPP, MSX1, RBM3, HLA-DMB, OCRL, SPATA31D4, TRIM29, OPRK1, SATB1, ZFP36L2, SLC6A13, NANOGP8, UBR3, KLK3, IGFBP2, REST, MARK2, ERH, PHF2, PIWIL3, OASL, LRSAM1, RPTOR, MAFK, RRM2B, PCDH18, WT1, PHC1, RHOV, TRAPPC4, MYRFL, MTHFD1, SERPINB4, SCRT1, PAIP2B, RABL2B, NPSR1, SPTBN4, KEL, RLIM, GRIN2D, NCOR1, OR5AL1, LIN28A, GPRIN2, SLC15A2, SULF1, HIPK2, ZBTB16, LONP1, RPH3A, MMP9, PEAK3, WNT3, TENT4B, KCND2, PCM1, ZNF143, ERCC6L2, GUCY2F, PTCD1, GSK3B, MAP3K12, SYNJ2, ITGAV, UCHL1, ITLN1, TAS2R1, RMDN1, H2BC6, KCNE1, KRT31, FOXO3, RAB3GAP1, KDM4D, GNA12, SWAP70, ID2, TTLL1, SHLD2, GPBAR1, MAN1C1, OCA2

Column: peerj-13-20467-s006.xlsx-c5_go_v2023_2_Hs_symbols-Unnamed_630
Genes (244): UBA3, VSIG4, SMOC2, PML, POP4, ZCWPW1, RIPK1, KISS1, XBP1, PPARA, NAT8, TAS2R10, HBG1, MANBA, SERPINB5, MTBP, SMN1, VIL1, UCHL1, GNRH1, SERPINB13, IGF2R, OCSTAMP, WNT3A, SSH1, LONP2, RFWD3, TTLL4, GFI1, PLA2G3, SPDEF, HLA-DQA2, PLPP3, SLC15A3, PCDH19, PRLR, TYW5, RBBP6, NME8, SPATA31E1, TRIM3, ZAP70, H2BC7, RRM1, HOOK1, KRT32, SLC25A18, SLC22A11, SNX16, MRE11, POLI, SATB2, RNF2, MAP3K13, MTA2, HDAC5, HINT2, MAGEC2, PRKN, SIK2, PLCB1, KIF5B, PIK3CD, IL1RAPL1, GPC4, XIRP2, MTHFD1L, NKD1, TUBB2A, PLA2G6, PUM1, GPHN, IL2RG, SLC9A7, LEF1, GPR27, PKD2, NGF, RIPK2, WRN, RMDN2, NOS1AP, SHLD3, HDGFL3, HLA-DPB1, LRP1, GPRIN3, HK3, MTRF1, RIF1, NPTN, MIF, SMPD1, TTC3, PHACTR1, PTPN20, HACD2, PIAS1, MAT2B, SLC12A2, ITPKB, TRIM46, PENK, PHIP, IL12A, RABL3, SHISA6, QPCT, GRM1, NANOS3, TRAPPC4, MTARC2, PTCD3, KNDC1, KPNB1, OR10V1, LAMC1, TRIM23, VHL, TSPAN5, PSRC1, KAT14, SPAG17, NR2F2, ZFP57, MIA3, RAB11A, RBM8A, PTCH2, PSMA7, NUCLEOLIN, PIWIL4, PDPN, IFT22, KLK5, GNA13, ZNF512B, TERF1, SLC24A3, KPNA1, MYH7, RPS6KC1, NT5C3B, HSPB1, ERN1, GUF1, PTK2B, GNB3, PDE2A, POR, NEU4, OBSL1, GCLM, MAP2K2, OR5AN1, RPS6, PTGDS, JARID2, RANBP10, NIPBL, TLR9, SHH, GPD1, TGFB2, LGALS3, STAT6, RAMP2, KCNE2, ID4, ZFYVE19, LANCL1, PIK3CG, PDCD1, HLA-DQB2, SLC38A2, LMNA, PTPRZ1, KCND3, NCOR2, RTEL1, SLC6A14, PHPT1, TENM1, MAGEB18, PHEX, KDR, NHEJ1, SMAD9, TMEM129, RPL19, PARK7, RARRES2, MRPS35, FOXP1, PSEN1, RNF6, GPR183, GSR, RAB33B, ZWILCH, NR1D1, SYNRG, SDCBP, PHF5A, SPAG11A, OLAH, NCSTN, RHOD, LINGO2, SYK, ERLIN1, LSM14A, RHPN1, POGLUT1, SHKBP1, TOM1L1, PER1, UCN, IRF4, HJV, SYNE1, TMEM39A, SDCBP2, SMARCE1, SCD, IGFBP2, NUBP1, RAB3GAP2, HLA-DOA, MYB, FLRT3, PAK2, OPRM1, RAB7A, MRNIP, INCENP, MAGED1, ITGAX, NPR1, MMRN1, NCOA2, RDH16, JAG2, OR5AS1

Column: peerj-13-20467-s006.xlsx-c5_go_v2023_2_Hs_symbols-Unnamed_631
Genes (246): HLA-DQA1, QSOX1, SLC25A19, SYNJ2BP, RAC1, SYNJ1, UBA7, NCOA3, SYP, PSMA8, TENM2, HKDC1, WNT5A, NEURL1, GRID2, PIDD1, GOLGA8G, MAK, MTRF1L, OR5AP2, HLA-DQB1, SLC15A4, LFNG, MAGEB2, GNRHR, SCRT1, PLK1, LGALS3, ROBO1, TRIP11, ERN2, PPARD, LBP, PTPN23, POT1, RIPK2, HDAC6, HIP1R, IRF5, SLC12A4, PRL, NDN, TUBB2B, KIF14, NRCAM, LAMC2, PCDH20, MAP1A, SNX17, RNF125, TESK1, MAGI2, TERF2, NIPSNAP1, KRAS, TMEM59, LINGO4, MSN, ZWINT, VSIR, RBCK1, SMC2, XRCC2, SDE2, HSPD1, VPS13C, RORC, TNFAIP1, SNCA, HOOK2, NGFR, MTCH2, ZBTB7B, OR5AU1, PHIP, TTPA, HM13, PMS1, PSEN2, RHBDD1, PLA2G4E, NPSR1, NUDC, PKDREJ, ORAI1, GPR35, SMN2, NDFIP1, ZMPSTE24, KCNE3, XYLB, RING1, RAB35, RABL6, PDE4A, PF4, KL, SLC9A8, PLCE1, NR3C1, SEPTIN5, ZNHIT3, RRN3, PTGS2, RHOH, KPNA2, GRHPR, LPCAT1, SHOX2, FOXQ1, SLC6A15, MILR1, RS1, POLK, HACD3, GCN1, SERPINB6, KRT33A, TGFBR1, TRIM31, ORMDL1, SCD5, SMYD3, ITGB1, MTHFR, RAB8A, OSM, PIAS2, SLC24A4, GNA14, PIK3R1, ERLIN2, L3MBTL1, UCN, HERC5, SIRPA, FLT1, IER2, GPC5, YAP1, PKLR, ZFP41, LTA, TP53, IL1RAPL2, KAT2A, NANP, LMO3, VPS54, GRM4, ING2, SMOC2, NUB1, NR2E1, PLXDC1, OCRL, MST1, UAP1, SPAG11B, GFI1B, LRP5, PDCD4, GSTM1, PTRH1, SPINK5, IL33, ZFYVE26, PHF8, MAP3K4, IL12B, MLH1, POGLUT2, LHB, STING1, TTC7A, OR10W1, RDH5, SPAG4, RHPN2, MIB1, KGD4, RB1, MMRN2, SIAE, GPER1, PTGER3, PRM1, PTK7, UCN3, IGFBP3, PHLDB1, PYGO1, NHP2, NCOA1, HBG2, MYH8, NOD2, SLC4A10, JAK2, TAP2, MTF1, PTCH1, PARP4, H1-0, HLA-DOB, POP5, GOT1, HLA-DRA, TMEM132A, MBIP, PAN2, NOX1, SPATA32, SIK3, MYC, TTC36, RAMP3, NKX2-1, STAMBPL1, RRM2, RANBP2, GPR33, HFE, MAP3K11, KLK7, RUVBL1, RCVRN, IL10RA, TRIO, PIANP, KLHL3, SERPINB2, IFT25, PDS5B, NPTX1, SLC2A4, SHISA7, TAS2R13, STAM, JCAD, PTK2B, RMDN3, MTHFD1, H2BC8, RPL21, JAK1

Column: peerj-13-20467-s006.xlsx-c5_go_v2023_2_Hs_symbols-Unnamed_632
Genes (247): ZDHHC17, IL13, MAP4, MUC1, HLA-DQB2, PXK, LIF, PBK, OSMR, IER5, NOS3, RIN2, NADK, PGLYRP1, TRIM32, PHYH, GCNT1, RAB10, NDFIP2, RIT2, RNF135, TBX21, IFT27, ROBO2, LTF, PFKL, KAT2B, GPER1, ZDHHC7, HBM, TENM3, TTC7B, RRP8, TRPV1, RANBP9, GPI, NKX2-3, SYNJ2, RRM2B, PHLDB2, LEPR, MAPK14, PTK2, PTGES, HGF, SNX2, H2BC9, MYD88, ASPNAT, GP1BA, SLC24A5, MAP3K5, SMNDC1, PAN3, H1-1, PCDH7, SMPD3, UHMK1, SIPA1L1, MAML1, MTM1, PTPN14, POP7, OR5B12, ETNK1, LGALS3, ESD, MN1, SLC9A9, GRK1, RING1, KCNE4, NIPBL, PYGO2, RARA, FLT4, YPEL5, RDH8, MAGEB3, TMEM192, PMP22, UBIAD1, KPNA3, PTRH1, RAB3GAP1, PTCH2, THY1, MST1R, MSTN, RAB8B, SLC25A2, SPI1, SEC14L3, GNA15, SLC12A6, TERF2IP, PIK3R2, STAT1, NR1D1, OR10X1, IRF6, NEUROD1, HACD4, IL34, NUF2, STAM2, SERPINE2, PIGR, NDUFA13, RAC1, MYADM, ORAI2, NDP, NOX5, SCP2, HOOK3, PKMYT1, GSTM2, INHA, MTRFR, TPD52L1, RBBP5, NCOA2, PDE4B, JAK2, LGALS9, RTN4R, KLHDC8B, LLPH, GRM5, HLA-DPA1, PPARG, USP2, TNF, HLA-DQA2, NR2F2, UAP1L1, GPR68, LRP6, GRIN2B, ODAD1, NR4A1, IGFBP4, TNFAIP3, SIRPB1, GPR20, MALT1, PDX1, KLKB1, NUDT15, TRPC5, PHOX2B, PDE3B, RPL22, LBH, ZNF274, RBX1, PSMB1, GOLGA8H, HERC6, SYT4, NRDC, MCF2, SLC38A1, PLCG2, KRT33B, FRS2, TGFBR3, KRT17, TFAP4, MINAR1, SPAG5, PLA2G6, SERPINB7, NPY5R, SNCB, SMC4, SNCA, RNF4, SERPINB3, TAFA5, HLA-DRB1, PIH1D1, PTRH2, NKX6-2, ITGB2, GPR4, NHERF1, VPS72, RACK1, HSPE1, PLK2, SLK, PRNP, WASF1, UBE2A, RAC2, PIK3R6, UBA1, LONP1, RELN, ZNHIT6, ORMDL2, ZBTB20, SLC6A18, KIRREL1, RUVBL2, TUBB3, SLC16A1, HMCES, MRPS5, KALRN, TAS2R14, TULP3, SCRT2, SLC6A17, MTHFD1L, SHTN1, ZFX, GIGYF2, MMP12, OR5AR1, VTCN1, HIVEP1, LACRT, RIOX1, KCNH1, IL31RA, LRIG2, SPINT2, LATS1, POGLUT3, WT1, RPL10, PRM2, PSENEN, PKN1, PID1, SPATA46, ZNF16, STK11, HDAC9, POLL, JMJD8, PMS2, SIDT1, NARS1

Column: peerj-13-20467-s006.xlsx-c5_go_v2023_2_Hs_symbols-Unnamed_633
Genes (245): KIRREL2, STMP1, SAMHD1, USP46, MYB, PNN, MAP3K7, WNT10B, MAML2, TRPV2, MSX1, IGF1, SLC17A1, MYLK, LRP1, NARS2, SERPINB4, KLRB1, HBQ1, PTPRB, PPIA, OTOP1, PELI1, SEZ6, HLA-DRA, H2BK1, MTMR3, ZNF207, NPPA, JUNB, RAB3GAP2, WAS, NAALADL1, SDR42E1, ZNF304, RUBCN, MMP14, MNDA, L3MBTL3, HTR2A, MRPS6, ZBTB7A, RAB9A, PTGES2, MINAR2, GRIN3A, TMEM266, SLC25A20, HHLA2, POLM, SYT5, ZFAND2B, PTRHD1, SYNJ2BP, INA, SLC6A3, NAV3, FRZB, MYBPHL, PRM3, NCOR1, NLGN1, INHBA, SMC5, PIK3R3, NEUROD2, RPL23, STAT3, SLC6A2, TPX2, KNCN, TAL1, RICTOR, TUBB4A, NRROS, MAP6, HLA-DRB3, RPL22L1, UGCG, PGAM1, HK1, REPS1, OR5B17, POU2F3, LPAR1, NUMA1, LARGE1, RNF149, UBE2B, SIX1, YTHDF2, TNFRSF1B, IL19, GCNT2, IGFBP5, SLC9B1, SPMIP7, KCNIP1, RAB11A, SMU1, GPIHBP1, ITGB3, MT3, HMGA2, PCDH8, GSTM3, H1-10, SLC12A7, PIAS1, NDRG1, XPA, PDGFB, RAC3, SNX9, IL36B, TGFB1, PRDM1, PID1, SIDT2, ULK1, RAD50, PANO1, MCF2L, OR10Z1, PSMB10, LGR4, PLA2G4F, ETFA, IL13RA2, SPINK5, TRIM33, PUM1, TLCD3B, PLCB1, HDGFL3, ZSWIM8, TWIST1, UBE2J1, TIFAB, JAK3, PBXIP1, KCNE5, NUPR1, RRS1, HACL1, NR1D2, PTEN, ORMDL3, LDLRAP1, GP1BB, TAS2R16, PLK3, GPR3, ORAI3, RAC2, GOLPH3, LMO3, HEXIM1, LGMN, NHERF4, PLD1, TSC1, ROCK1, QKI, TTC8, MAPK9, STAP1, PIK3CA, ODAD2, RIOX2, ZFPM1, GPR68, NPC1L1, ETNK2, LATS2, MAGEB4, MTHFD2, TESK1, NR3C1, SMURF1, PTN, TNKS, ZGLP1, RC3H1, GNAI1, SCX, RNF185, RANGAP1, HRAS, PIK3AP1, RIPK2, LLGL1, NELFA, NECTIN1, LY86, HMGB1, HLA-DPB1, LRP8, SNED1, SIAH1, PPARGC1A, UBA52, PICALM, NKX2-5, IFI16, FMN2, OR5AS1, PGLYRP2, SLC25A23, SERPINB8, KRT34, KPNA4, MAP2K1, HLA-DQB1, NRARP, RBBP7, PJA2, SMG1, RETSAT, PDE4C, S1PR1, GPLD1, WDR11, NR3C2, SLC4A1, RET, PRR5L, KANK1, SPRED1, GPHRA, GRP, ROR2, SNX27, PTP4A1, IRF7, SENP2, GRK2, TCIM, KAT5, PLA2G10, SIRPG, GINS1, NAGA, SPAG6, RAB11FIP5

Column: peerj-13-20467-s006.xlsx-c5_go_v2023_2_Hs_symbols-Unnamed_634
Genes (244): NIBAN2, LMOD3, SPN, SART3, UBE2C, KRT19, TUBB4B, MAPKAPK2, IL15, LLGL2, ZFAND5, SPAG8, STAR, SLC25A21, LGR6, SIRT1, RBFOX2, UCK1, IL10RA, NRG1, ZFPM2, PF4, NANOS1, RNF41, SLC17A2, PSMB11, KATNA1, KRT35, STAT5A, HPN, PAQR3, MAGEB5, TRAF2, PUDP, RIOX1, IGFBP6, HBS1L, NRCAM, NLGN2, HLA-DQB2, PTP4A2, SDE2, PIAS2, MCF2L2, IL4, HECW1, PRDM15, MIOS, SNTN, XRCC4, UBA6, NDUFC2, ROCK2, H1-2, RANBP9, POLN, SERPINB13, GNAI2, GRK3, PTGS2, HK2, OSBP, MAP4K2, SMC6, SHANK1, PTPRM, SLC11A1, NKX3-1, RABEPK, RIPOR2, VDAC1, RGS12, LY9, RAB5IF, NEUROD4, TLL2, RAB13, OR11A1, ZMYND15, PPAN, TLR3, TRIM34, HLA-DRB1, LRRK2, MYF5, PER2, PRRT2, PPEF2, GCNT3, RUBCNL, HIF1A, WDR48, RACGAP1, MYBBP1A, SIN3A, SLC25A27, LGR5, GSTP1, GINS3, GPRC5B, PDCD4, LCMT1, HTR2B, OTUD4, PPM1F, PODXL, MTHFD2L, TMIGD1, NELFB, PKHD1, PUM2, SLC4A3, GRIP1, KCNIP2, ETFB, FSTL1, AFG2A, TCIRG1, KCNF1, GPNMB, RAF1, RLIM, SIX4, SPRED2, SERPINB9, LEF1, TGFB3, NDN, PLCB1, HADH, TET1, NRXN1, SLC2A1, KLRC1, MOSPD2, GOT1, HLA-DQA1, NPHS1, PLEK, IFNB1, KAT2B, NR1H2, INPP4A, PGLYRP1, PLA2G1B, NBAS, GPHRB, WNT3A, NPSR1, RB1CC1, LACRT, NUP62, ZBED1, SLC6A20, GSDME, SLC6A4, SND1, TAS2R19, IRF8, SIT1, SYNRG, STOML2, MMP8, H2BN1, NAGK, PIK3R6, FMNL1, LRP2, GPLD1, NECTIN2, OR5AU1, KPNA5, TGFB2, MTCP1, PTPRC, SOX9, TSC22D4, HLA-DRB4, PLK5, MRPS7, JTB, OR5B2, RNF216, MAP2K2, SYT6, PRMT7, MYO15A, SERPINB5, ZNF335, PIK3CA, INHBB, REPS2, RC3H2, ODAD3, UBE2B, NR4A2, HRG, NAT10, RAC3, RND1, RPS14, KIT, RPL23, GPR35, TSC2, ZNF449, RP1, PLA2G3, LPXN, PGLYRP3, PCDH9, HIF1AN, OSR1, NOC2L, PLEKHM2, IL1A, FAM114A2, UNC50, OAZ1, ITGB4, SMURF2, RTEL1, PTGFRN, UNC13A, MSX2, GP5, RAB11FIP3, TBX1, MAML3, LASP1, PDE4D, SNX31, MTOR, TNKS2, PIM1, SNRK, SDR42E2, PIK3CB, JUP, SLC9B2, MAP6D1, GOLGA8J, HNRNPU, CNOT12

Column: peerj-13-20467-s006.xlsx-c5_go_v2023_2_Hs_symbols-Unnamed_635
Genes (245): LHFPL5, NRP1, GPR37, NUSAP1, RAB6A, IRF9, HRG, IL15RA, KATNB1, HK3, STAT5B, KITLG, PARD3, MYBL1, ZBED6, PTPRD, GPR155, HILPDA, KCNIP4, LY96, TRIM35, WDR76, PPP1R12A, RNF26, GCNT4, RREB1, SMAD1, RTF2, RMND5A, KALRN, KATNAL1, WDTC1, NANOS2, UNC93B1, RALB, NT5E, TMEM119, OR5B21, LCK, NRCAM, PUM3, SKAP2, WNT5A, NELFCD, LRP1, SLC9C1, TOLLIP, SMPD3, RAD50, GRK4, NAGLU, ZNF830, SASH3, TAS2R20, SLC18A3, OTULIN, NKX2-1, MTLN, PPID, MTOR, LTF, MTHFR, SPATA19, RAB14, SLC6A3, HLA-DQA2, KRT36, PLRG1, PGM1, SNX33, ODAD4, OR11G2, NECTIN3, KAT14, RCHY1, IL1B, PDE5A, HLA-DRB3, ROR2, IL12A, ZNF445, PKN1, PPIA, SPATA6, TUBB6, LRRK2, OR5B12, OSBP2, NCBP1, SNIP1, HTRA2, PLAT, SERPIND1, PHB1, UBE2D1, RIOX2, GRM7, LGR6, OAZ2, POF1B, H2BW1, KLRC2, UCK2, FXN, HADHA, USP50, MPP1, TGFBR1, SLC7A5, MGAT5, RANGRF, FAM20B, IL4I1, TNRC6A, SNAI2, ZFYVE27, SOSTDC1, NEUROD1, SEC14L2, PIK3CD, SPON2, HPX, SETBP1, MAPK1, STX4, RAB11FIP4, FMNL2, SPATC1L, PTP4A3, TAF10, TEX14, TFRC, PXDN, TUB, UNC13B, ZNF296, IGSF1, MAMSTR, ZIC3, SLC7A11, YWHAB, NTSR1, HK1, PCDHA1, POLQ, SLC26A3, MARCHF2, RBBP4, PTK2B, RUFY1, SLC11A2, PLA2G2F, PTPN11, RBM14, OTOP1, PDE2A, SLC17A3, PRDM16, KPNA6, TBX2, GPC1, SYP, RAD23B, PIM1, PSMB2, TNNC1, SPRED3, STARD3, PLIN2, LAPTM5, NOC4L, GNAI3, VIP, NR1H3, MNDA, INPP5B, ITGB5, KCNG1, NRAP, NEUROD6, MAGEB6, GTF2H1, PEX2, SHANK2, HLA-DRB5, UBR3, HBZ, SPARC, TLR4, HECW2, GOLGA8K, RGS2, SLC25A22, SERPINB6, PROK2, RABGEF1, LRCOL1, GPS2, IFNL1, PGK1, ETFBKMT, MAP2K3, NLGN3, GIPC1, PRSS8, SENP3, LIF, MTPN, PLK1, SIX1, TGFBR2, RP1L1, ROBO1, SIPA1L1, RNASE10, MAP7, PLEK2, NKX3-2, GPR119, MRPS9, TSKU, UBA7, MYF6, TRAF4, NCEH1, PIK3CG, INSYN1, RGS14, LEP, PLA2G10, LIMCH1, GSK3A, KRT8, RND2, NECAP1, OSBPL10, HSP90B1, GP9, H1-3, RNF168, PIAS3, PXDNL, RPL23A, HLA-DRA, MYOCD

Column: peerj-13-20467-s006.xlsx-c5_go_v2023_2_Hs_symbols-Unnamed_636
Genes (247): KCNJ14, PGLYRP1, RAB18, FXR1, SLC25A23, SHANK3, PXYLP1, ZNF35, RUFY4, PSEN1, OTOP2, SYT1, RND3, TAS2R3, NTRK1, SLA2, RAD51C, PTK6, WNT10B, LCN2, TLX2, GPR173, RNLS, GTF2H2, MAP9, FMNL3, PINK1, RGS7BP, SLC1A1, LTK, PTPN23, RAB11FIP5, HELT, IL1B, HLA-DRB1, OR11H1, SNW1, SERPINE1, HIP1, LRP2, RTF1, SLC26A6, LHCGR, NCBP2, RNF31, MRS2, PLA2G5, UCKL1, H1-4, PRPS1L1, MUSK, HLA-DQB1, TTC8, SIX4, QKI, ETFDH, LOXL2, SND1, KAT2A, LYAR, NTF3, NEUROG1, NCLN, GPR156, SLC9C2, PPIAL4A, MTHFS, SIX2, SPATA33, FAM20C, TUBB8, LIG1, GSK3B, ZFYVE28, HTT, THY1, PLPP1, GRK5, UBAC2, TOP2A, OR5B17, PPP1R14D, ZNRF3, PER1, LMNA, TRAF6, ZNRD2, IL2, YWHAE, HSP90AB1, HLA-A, NOL11, STX7, TRIM36, SPATA6L, HRAS, PRDM2, OSBPL5, KLF15, GOLGA8M, STAT6, H2BW2, SELENOI, SPRR1A, RAD51, SNRNP200, VLDLR, IL10, MAP3K10, PLEKHG2, SMAD3, PIAS4, NRCAM, PSMB3, SETD1A, SESN2, GPR37L1, PIBF1, GNAL, HLA-DRB4, OR5B3, NANOS3, PCDHA10, NR1H4, RCN3, SMPDL3B, RAP1GDS1, RBM4, PML, NLGN4X, PLAA, XBP1, RALBP1, PFN2, SCD, ZFYVE19, RNF10, KPNA7, GPAM, OCA2, IL12B, TGFB1, HDAC10, RPS19, LRSAM1, MAGEB6B, KRT37, OBSL1, IFT74, ITGB6, HSPA1A, PLB1, KDM4D, SLC12A4, RND1, USO1, PIK3CG, LHX1, INSL3, GRAMD2A, LGALS9, IRX1, NKX6-1, IL4R, SNX5, RNF2, UBTFL1, NEUROD2, TMEM182, MGST2, PGM2, POLR1A, MYBL2, NECAP2, UNC13C, RGS4, SLIT1, RPGRIP1L, MAP2K5, SPRR2A, PPM1B, KCNG2, RBBP5, GIT1, GRN, MSTN, RPL24, NANP, STARD4, LARP1, PDE7A, NELFE, SERPINB7, PTPN1, HLA-G, OAZ3, THBS1, SLC6A4, ROCK1, WFS1, GPC3, PLK3, PTPRZ1, MAPK3, TNRC6B, NRP2, SPEG, NRG3, KATNAL2, NKX3-1, PIK3R1, MOG, SPDYA, GPSM3, POLDIP2, PURA, TBX20, UBE2D2, ODF2, INSYN2A, KCNA1, OXSR1, KSR1, GEMIN5, RAC2, SPARCL1, SLC17A4, OSBPL10, RTKN, HKDC1, UBL4A, MYH3, LRPAP1, RAB6B, MTSS1, MYOD1, HADHB, TOPORS, NEUROD1, MTOR, ZNF827, USP8, TFIP11, TAF8, KLRC3, PARD6A, MARCHF6

Column: peerj-13-20467-s006.xlsx-c5_go_v2023_2_Hs_symbols-Unnamed_637
Genes (244): OSBPL8, MAX, SLC6A5, RGS8, SLC15A3, POLR1B, SLC17A5, IL13, MTLN, LIFR, RNF20, KRT38, PPIAL4C, PIK3CD, SERPINB8, SPRR1B, HJV, PLN, TAS2R30, TBX4, PIK3R3, PMAIP1, SLC25A46, NCK1, INSR, MVP, FYN, SLC29A1, OR5B2, YWHAG, MARCHF7, NEUROD4, NR5A2, RPE65, STC1, GTF2H2C, MUL1, MTSS1, USP32, HLA-DQB2, PTPN2, RPL26, SETD1B, RHOBTB1, KAT2B, HMGB1, GPX1, LGMN, PIK3R6, LY6G6D, HERC1, LHX2, SPATA9, SPATA21, MYC, NOL6, PUS7, GPR158, SKIL, KATNB1, RAD51B, KDR, IL1RAPL1, MAGEC1, HLA-DRB3, LRRC26, NTN1, LRP4, SERAC1, SPATA4, RAPGEF3, RAMP1, HLCS, OTOP3, GPD1, WNT11, UTRN, GPR4, NCSTN, PARK7, IL10RA, GRK6, IL5, RAB7A, ODF2L, TOX3, UBAP1, LPAR1, SERPINE2, SLAMF1, PSMD9, PTK7, GSKIP, LIMK2, GPR21, H3-3A, UBE2D3, MLST8, SIX3, GRB10, PSMB4, OPRK1, NLE1, RNF207, FN1, OSBPL11, NEUROD2, ZNFX1, IL20RA, GPER1, LYG1, UMOD, STXBP1, TRIM37, TFRC, PIP4K2A, RXRA, NTRK1, NLK, NARS1, TMEM204, KPNB1, XCL1, WNT16, SETD1A, PRSS21, UNC5C, SLC25A24, OCLN, NEU3, NRP1, SLIT2, PNKP, MAPRE1, PCDHA11, SYT11, TUBB8B, PIKFYVE, SOX15, IGF1, PRDM4, OXTR, MOSPD2, TIAM1, RUNX1, GFM1, PPP1R15A, KLRC4, GRXCR1, ZFYVE26, PPFIA1, SNRNP25, MAP2K7, HSP90B1, SHISA6, NLGN4Y, ZW10, GNAO1, OR11H12, SNX6, NANS, ZNF449, HDAC6, TRAF1, RSPH1, PLCG2, PPM1D, RDX, SNAPIN, ROCK1, RAB23, SNX25, LMO4, NEUROG3, RAB24, PTPRN, KCNB1, PLEKHM1, NEUROG2, MT3, LEP, HLA-B, PGRMC1, ODC1, MSTO1, GOLGA8N, PLEC, STARD5, RAI14, HAO1, RPTOR, PWP1, HLA-DRB5, ITGB7, ZGPAT, LAMP5, SNAP25, KCNG3, GJA1, RBBP7, PDE7B, PF4, MAPK8IP1, EXTL2, SRC, INSYN2B, KCNJ2, MYH6, FANCM, RORA, ROCK2, RNF103, THY1, SCNN1A, RAD1, NUMA1, SMCR8, TLX3, HYAL2, RAF1, LTA4H, PGLYRP2, PHB1, POLA1, KLHL31, SAPCD2, TTL, H1-5, IRX2, TNRC6C, OR5C1, TAMALIN, TREM2, TGFB2, UCMA, MYOG, NTSR1, LARP1B, PLCB1, SPHK1, UGCG, HSPA1B, HRC, VPS13A

Column: peerj-13-20467-s006.xlsx-c5_go_v2023_2_Hs_symbols-Unnamed_638
Genes (245): OFD1, LRRC38, TIAM2, RPL26L1, SKOR2, LETM1, HLA-A, TAS2R31, NEUROD6, SLC2A10, GRAMD4, KAT5, TIE1, GPER1, LARP4, KCNG4, IL1A, RAB28, PIR, SERPINE3, SIX4, PJA2, GSX2, RAB8A, MTUS1, IL6, KCNIP2, RALA, SETX, SERINC1, GPR176, SLC25A25, SYT2, IL12A, NFAM1, LCP1, SRR, SLC15A4, NONO, YWHAH, ITGB8, PLCG2, SASS6, OSMR, PPM1E, PSMB5, RHOBTB2, PLK1, FARS2, MORC1, RAB26, RAD50, OSBPL1A, PLD4, OXSR1, PLEKHG4, PTPN23, NEUROG3, GTF2H2C_2, RAD51D, PF4V1, PRDM5, OR5B21, NDRG4, LLGL1, NEUROD4, OR5D13, FA2H, LRPAP1, OPRM1, SETD2, KATNBL1, SPOCK1, STIM2, LILRA1, PCDHA12, IL2RB, MAP3K10, ZNF106, IRX3, SUSD4, RTN4, NUSAP1, TRIM38, NMB, HRG, POGZ, MUL1, HLA-DRA, SPATA6, GPR55, UGDH, OR11H2, OGT, FOLR1, IQSEC1, SLC17A6, RRM1, VPS35, POLDIP2, LOX, XRCC6, TRAF2, TUBD1, H3-3B, MT-ATP6, SPHK2, HLA-E, TAOK1, KLHL40, RUNX3, KRT39, SHISA7, PTPRN2, MARVELD3, MAPRE2, NRP2, NCCRP1, SNX6, SERPINB9, MYADM, SOX2, FZD1, PARN, MMP15, PLCD4, GFM2, RBCK1, PIK3CG, IL27RA, SLC39A9, NFATC2, KIF14, ZMYND10, STING1, PPFIBP1, RNH1, TRIM6, N4BP1, MAZ, RNF11, SNAI1, SNX18, PLS1, SLIT3, H1-6, MTOR, S100A10, WNT2, HTT, RTN2, GJC2, MYH9, LHX1, WNT5A, HMGCL, UST, HAO2, ODAD1, LHX3, IGF2, LY6H, TOB1, PPIAL4D, RAN, PTN, KXD1, TBX5, ROR1, LTN1, HDC, SNX8, PINK1, GRK7, MYCN, HES1, ZNF541, LPAR3, TMEM119, IFI16, SCNN1B, SPN, HLA-DRB4, GOLGA8O, GRXCR2, PTAFR, NODAL, UNC80, TP53I3, VHL, SLC6A6, ZNHIT1, SPRR2B, PDE8A, RPS19, TUBA1A, PHACTR2, UNK, REG1A, USP17L2, HLA-C, SLAMF6, MAGEC2, NTRK2, KCNK1, RELA, GPI, TGFB1, RHOA, RAMP2, PMEPA1, NT5E, PPP1R15B, UBE2D4, HMGB2, PYM1, KLRC4-KLRK1, PIM1, RAMP3, P4HB, ROCK2, SPATC1L, MPL, TGFB3, GPR27, INSRR, LYG2, POLR1C, UBAP1L, NCK2, GNAQ, RAB21, MAPKAP1, SNRNP27, PGLYRP3, RNF4, OXSM, RASA1, HSPA1A, NARS2, ZWILCH, TMOD1, GREM1, PHB2, STEEP1

Column: peerj-13-20467-s006.xlsx-c5_go_v2023_2_Hs_symbols-Unnamed_639
Genes (244): KCNK2, SNX9, HLA-DRB5, GOLGA8Q, TPCN1, SERPIND1, MUL1, P2RX1, HLA-G, VAMP2, IQSEC2, PARP10, STXBP4, FOLR2, NRROS, NUS1, SPOCK2, POLR1D, RNF111, NABP1, PLEKHM2, PROP1, NAT10, IL2RB, PSMB6, LPAR1, NUCLEOLIN, NOG, THBS1, PTCH1, RBM15, POLA1, KBTBD8, SPPL3, LRRC52, NEUROG1, OTOA, KCNH1, FZD3, TUBB2B, SLITRK5, UPB1, GRPEL1, RPS3, WNT7A, PHAF1, OGFOD1, ZNF628, NTRK3, SURF1, SOX9, PML, ZRANB3, ZNF592, POLE, RPL27, LVRN, RAB3IP, MMP16, RRM2, MAPRE3, TOM1, LILRA2, ORAI1, PPIAL4E, PLEKHG4B, NECAB3, GPR37, VPS54, NFASC, PMVK, SHISA8, PPP1CA, PGLYRP1, PITHD1, MAP3K11, SLAMF7, PKN1, GLI1, PIM2, HYDIN, SYT4, ODAD2, PIK3R1, SERPINF1, RAB27A, NFATC3, HMGCS2, UBE2E1, MTR, RPS6KA3, RNF40, SIX5, KNDC1, IRX4, PPP2CA, RAD51C, GPIHBP1, SLC17A7, OBSCN, MAGEC3, SSC5D, UBB, RALB, IL2RG, IL1B, LIAS, H3-4, GPR27, IGF2BP1, TRIM65, PTPRN, HLA-DPA1, GRIK5, LHX2, PTPN11, SLC2A2, MYD88, SNRNP35, SVEP1, MYO15A, HOMER1, GRIK2, OR11H4, FARSA, LGALS3, GTF2H3, HES2, HLA-B, RB1, RARA, SLC17A5, S100A13, REG1B, MDM2, LLGL2, NTSR1, PITRM1, TRIM39, SLC11A2, GNAS, LY86, RTN4R, KAT6A, SETD7, PCDHA13, RAB8B, RAD54L, SNX5, LARP4B, RXRA, RAB7B, SF1, STPG1, TBX6, SERINC4, OR5B3, TMOD2, HSF1, LPL, KCNQ1, NEXN, INTS1, RAB10, IL6R, HERC1, SLC6A7, MYC, KLRD1, ITGBL1, PSAP, NOB1, USH2A, TARBP2, RFFL, VPS35, OPHN1, RAP1A, NCSTN, SNAP91, YES1, MUSK, SPATA6L, VAC14, ZNF12, NEUROD6, RIC3, SPDYA, YWHAQ, SORL1, SLC6A1, LYN, SCNN1G, TIGAR, PADI2, TUBE1, SLC25A26, PDE8B, OR5D14, PKHD1, ROR2, ROCK1, MOV10, TAS2R38, MECOM, QARS1, HLA-DRB1, UGGT1, SPRR2D, GFPT1, RUSC1, KIRREL1, OSBPL2, PHF14, HSPA1B, PLPP1, H1-7, FAAH, NOP10, LRRC14, PPIA, GPHB5, RHOJ, MT-ATP8, HCAR1, PLCZ1, GUCA1A, IFI6, SBDS, ZWINT, LAMP1, SQSTM1, TMEM131L, GSK3A, LCP2, KRT4, GPR61, THOC1, TRAF3, MR1, PLK2, WNT3, TLX2, IL12B
